Paper: PMC13503525
Gene lists read by software from the paper's tables and supplementary files (Rummagene). Names were converted to human gene symbols, whatever the organism studied; row order is not kept.

Column: Table3.xlsx-Table_S5-Supplementary_Table_5_Differential_Proteins_Expression_by_ORR_Status_in_20_AITL_Patients_DEP2
Genes (1468): CHMP4A, TOMM70, TMED4, TCAF2, PHB2, GBP4, RBM10, LTBP4, COLEC12, SDHA, RANBP3, ADH1B, PACSIN2, PSTPIP2, ZNRD2, MSH3, TTC9C, PPP1CB, PYGM, STAB2, SRBD1, AP1B1, CLN6, WDR43, TBCE, GGPS1, DOCK4, MYADM, DAPK3, BCS1L, PUS1, CD2BP2, PCTP, TM9SF3, NCF2, DRAP1, INPP1, RPL7, MCM3, FCF1, WDR46, OAS2, MAP2K2, SUCLA2, AHNAK, MAP3K5, GNL3L, LARP4, CRIP2, RAE1, MECP2, LY96, CHD1, SDHB, FAM133B, CYP20A1, RHOF, RABGAP1, PCYT2, CAP1, GRIPAP1, NUDT16L1, POLR2G, PGAM1, SDHAF2, FAM50A, SERPINB6, POGLUT1, AK4, DNAJC1, C2, METAP1, BKGD, RAB27A, GNL2, MCM7, TNFAIP8, C1RL, CIAO1, EXOG, ASNS, MMAB, SMARCC2, LRPAP1, ANXA3, GYS1, S100A8, ADH5, AAAS, NKRF, GMEB1, SIGMAR1, UPF3B, APEH, SF3B4, GLB1, CHMP2A, LIMS2, RPL30, SGTB, IL16, C9, SUZ12, TRAPPC5, STK17A, LGALS8, ABCC4, DDHD2, TAP2, KTN1, SEPHS1, ABCE1, CD1C, H1-0, PIGO, OLA1, ADH7, S100A11, APOE, PDE4DIP, SLC2A6, CARMIL2, RAB30, MAN2C1, PYCR2, FTSJ3, MTX2, UBA5, GRK6, C1QA, OSBPL9, LSM7, DYNC1LI1, CPSF4, PDIA3, CUL5, ZDHHC5, MCM2, TLR2, PDS5B, ARMCX3, BCKDK, MPO, TRAPPC9, STAT1, NAGA, WDFY4, BORCS5, NAMPT, NIPSNAP3A, YBX1, RPL5, EIPR1, ACBD6, RPL3, WFS1, RABGGTA, HLA-DOA, MBNL1, BLOC1S2, RBM15, SEC63, DCK, ATP11B, EIF2D, SYPL1, NMT1, GNAI2, IKBIP, NCAPG, CMC2, IL33, STAT2, TCP1, SNU13, PDCD4, TNXB, CD5, ARIH2, SSB, QSOX1, PFKP, F11R, RAB7A, CDIPT, ANXA4, BABAM1, HDAC1, MACROH2A1, RPL38, SET, SBDS, SUCLG2, ATXN10, TRAM1, UBTF, DOCK2, POLR2I, CD19, IKZF3, TP53BP2, CBLB, NOAZFP, ENGASE, MARCKS, DYRK4, NOP14, UPF1, WBP2, AP5Z1, GTF3C5, RPL29, HADHA, ARHGEF12, PPP1R12C, FNTB, PDK1, TBC1D2, RPAP3, MCM4, NDUFA1, AZU1, NRBF2, CCDC12, COA3, UTP14A, NT5E, DPF2, GLS, HLA-C, EIF3L, TBL1XR1, NSL1, CHMP1A, BTAF1, STX7, HSP90AA1, CLCN7, LRRC15, AKAP8L, HCK, COL16A1, HDGFL3, RPLP1, KPNA4, TIMP1, CLN5, SELENBP1, OSTC, ACTG1, EFR3A, EPB42, TOMM40, HIBCH, LARP4B, DFFA, THYN1, ARF6, MORC3, NDUFAF5, CPD, FUT8, NCAPH, ZBTB4, TRIM5, OSBPL8, UBQLN1, H1-3, PRPF19, MCRIP1, ECHDC1, TMA7, KLHL36, DHRS1, POLK, CNTN1, TCF25, RNPEP, ZC3H15, SCAF11, USP32, UBR3, RTN4, ACACA, PLCG2, ICAM1, DCAF1, TMCO1, RPAP1, PTPN1, ITGB4, RPS27, TFG, COG1, SPCS3, LDHB, TINAGL1, WASF2, ITGAV, SUPT16H, CRYL1, CFL1, TOMM34, TES, AKR1C1, PMPCB, SLC25A5, PFKFB3, DEF6, LTA4H, TTC7B, SF3B6, COQ5, TRIP12, CSNK2B, GLRX5, SOD2, AKR1C3, CDC37L1, LUC7L3, ADRM1, APOL3, SEC16A, LCN2, LMAN2L, ACTG2, NDUFS1, AP1M1, NES, NFS1, MBD4, RBBP6, PHACTR2, PLRG1, TECR, CYB5R4, USP48, GIT1, P2RX7, CD99, ARFGAP1, BPHL, FHIP2A, UBASH3A, DHX36, RPL10, MRPL13, CASP1, HPF1, SLC25A22, TALDO1, MRPL3, AARSD1, FASTKD4, RHOB, GLO1, ANKRD17, ABAT, BTN3A3, BZW2, NEDD4L, CLIP1, SLC1A5, ANK2, PIK3CD, STRN4, AP5B1, SMIM20, GARS1, ITGAX, KSR1, DNAJC8, H1-1, ENG, NDUFS2, RNASE6, PDLIM7, COMMD5, AFAP1, TNS1, GNG7, CXCL12, IGSF6, SREK1, PARP14, TARS1, ARB2A, S100A9, LAS1L, OARD1, BLVRB, TAF2, GNPDA1, AGAP2, LDAH, STAM, CD79A, NUCB1, CDK5RAP1, MTMR12, ITM2A, SORD, ITIH4, GOLIM4, LRRC41, CA2, AGO1, POLDIP2, PKLR, VDAC2, CNOT9, ACP2, CASP3, ARL6IP1, MT-ND4, SELPLG, KCTD21, NOP56, NUDT21, MRPL4, CEP131, MIOS, SLC25A11, GNB2, SIPA1L1, UBQLN4, HMGB3, CREG1, HSPA2, RAC2, DUT, COQ9, CTTN, WDR18, RABEP1, PHC2, TBL2, CD22, NUDCD1, ADD2, IKZF1, HDGF, PPP2R5A, LAMTOR1, HMGB1, MRPS15, AHCTF1, HINT2, HBG2, OPA3, GSTM2, PDCD1, C1QC, ERMP1, MGAT2, ABHD14B, OSGEPL1, SLC25A20, MIA3, MFGE8, TRIP6, PRKAR2A, CRAT, TIAL1, ABCD3, FLNC, ALDOC, FDCSP, BCL2, TPD52, LAMTOR2, DNASE2, NOP9, GGCT, IFNGR1, NDUFAF4, HTRA2, DAD1, ACAD10, EMC2, WDR37, FLOT2, HSPE1, MPHOSPH8, ZNF706, RAB21, MS4A1, SIRPG, SIDT2, ZC3H7A, TNS3, RMDN1, SIGLEC1, ANKRD22, RPS28, CYBA, NCLN, HDAC6, IARS2, MON2, ELAC2, PTGES3, CRYBG3, MT-CO2, CEP120, ARRB2, SLC4A1, MRPL43, GMFG, ZNF512, RRBP1, GAA, VTN, MICALL2, PRAF2, UBR4, HSD17B10, RER1, MMGT1, GNS, YWHAH, ENO2, ABHD10, NUP160, GBP5, MCEE, CDK17, NSDHL, TACO1, UQCR10, NUDT3, NIBAN1, VPS51, NIPSNAP1, MRPS26, ELN, PRRC1, ATP6V0D1, FCGR3A, UBR2, PPP1CA, PDHA1, PSME2, YARS2, HDAC3, TRA2B, LPCAT2, GNB4, RNF113A, BAG2, TSFM, UBE3C, TOX4, PIK3R2, RABGGTB, PARP9, GOT2, AATF, CA4, SP110, CARD11, GMFB, CRNKL1, PCNT, RETREG3, CLTB, MGMT, SLC25A12, DHTKD1, TRIM4, FBXL20, DHX16, UNC13D, PLXNA1, RRAGC, HLA-DPB1, TFRC, COL5A3, PANK2, CDC23, RTF1, MRTO4, G3BP1, GK, IKBKE, NCBP1, UBE3A, IAH1, INTS9, LAMP2, FHL3, AKR1A1, TBCC, CALU, HS1BP3, ME1, RGS10, CYP2U1, SKIC3, RDH10, SUCLG1, IMPA1, MIB1, BTF3, MMP8, TSC22D2, TGFBR2, NEK9, CLTA, BTK, SPART, GPX4, CAVIN2, IL4I1, MOSPD2, SSH3, ESD, NT5DC1, EIF3B, DNAJB4, CCR1, UBE2Q1, VAV2, GSTM3, NDUFAF3, QRICH1, HSD17B8, DCTN3, NAIP, PDPR, AP1G1, PGGT1B, PDP1, ATL1, TMPO, INTS13, CYTH4, IFT27, SMPD4, TOM1, ITGB2, RBM45, CYFIP1, ERO1A, TTC39C, CABIN1, CS, UBXN7, DTYMK, STAP1, GSPT2, PGK1, PLAU, RAB5B, CARD6, MICALL1, WDR13, KRT10, ISCA2, NAT1, GC, WARS1, DMAC2L, PTGES2, UBA3, ALPL, CACNA2D1, LIMK2, GTPBP3, AOX1, DMD, SAA1, ACOT13, PADI2, SUPV3L1, HMCES, TEP1, RTRAF, ARRB1, ACTR1A, AFM, PGM2L1, MMUT, COQ8A, IMP4, ZBED1, PLOD3, ZFAND1, RELL1, OTUD6B, TTN, ENPP2, KPLCE, ZRANB2, DLGAP4, BCLAF1, KRT5, LYSMD2, PDXDC1, MRPL11, TIMP3, CBX1, GALK2, GSTP1, RPS7, DOCK8, RPS10, ADK, MRPS18B, ITGA1, FAS, CTDSPL2, EIF3M, NOB1, PRPS1, DES, ECI2, ALG6, HSPA5, CLEC4M, HNRNPH2, MRE11, S100A12, HEBP2, GLUD1, KYAT3, TANK, NUCKS1, PPP4C, PPIL1, MICAL1, TRIM65, THOC2, APOH, RAB35, APOL2, CAMK2G, MT-ND5, EEFSEC, ANXA6, TMED8, MAP4K5, BAZ2A, PRKCD, SOAT1, NBEAL1, SH3GL1, AKAP8, DDAH2, SUB1, NUDT2, CERT1, NDUFAF2, SELENOH, TRIP10, PDIA6, ZNF22, NUP58, NDUFA10, SYNE1, EIF3G, IWS1, CFHR1, LRBA, RASIP1, CCL19, JAK1, ECE1, CASP9, ATP6V1F, RARRES1, H1-10, NT5C3A, TSR1, CHI3L1, FPR1, NPM1, SNX3, FBLN5, ADGRE2, DSTN, RAB8B, SLC25A1, EPB41, NELFA, KPRP, MYDGF, FGL2, THTPA, CD37, AHCYL1, AP2B1, SNX12, UQCC2, S100A13, FBP1, ATRX, CBX8, TSNAX, ATP6AP2, IFI44, HBE1, UBLCP1, ARPIN, DDX39B, NPEPL1, HDHD2, SH3BGRL2, COMMD4, EDF1, SPECC1L, PIP4K2B, ADGRG2, FCSK, CIAPIN1, CPNE2, ITIH3, TCN2, CLU, PSMD5, SERPINH1, KDM2A, EXOSC3, EIF2S3, TRABD, FKBP10, TJP2, DDAH1, MTMR14, DNPEP, PEX6, NCKAP1, SEC61A1, CCL21, CCT6A, MRPL15, RPL36AL, SAP18, FABP3, ERGIC1, LCP2, PTPN2, CMAS, CPSF1, MFAP4, HEATR1, SBNO1, GOPC, LIPA, PDS5A, TIFAB, GNB1, APP, GRHPR, RBMXL1, TSN, PRPF39, FUCA2, CISD2, THY1, CDKN2C, RELA, NIBAN3, ATP5MG, MPI, UFC1, SIGLEC7, PPIL3, NUTF2, COG6, ADD1, RNASET2, STX18, CD40, DOCK1, THEM4, RBM12B, PRXL2A, CALD1, BAD, RFX1, HEATR3, PIK3C3, PLXNB2, ZNF800, PCMT1, STX16, COPE, SOD1, HIBADH, FH, LAMA2, ISYNA1, XIAP, SPAG9, RASA2, AMFR, PSMC3, CAMKK2, PIGK, TERF2IP, DTNBP1, RPL37A, TRMT112, IDO1, SLC25A4, HBB, CAMK1, PLOD1, MRPL33, ITGB5, INPP5K, AQR, MTM1, NUDT5, RANBP2, RPS9, EPX, HACD3, HEATR5B, EZR, PSMD8, QPRT, ERAP2, LIN7C, HMGB2, NDUFA5, CDK7, PSMD4, LRG1, ARHGEF10, VTA1, POGLUT3, NUP98, SRSF9, ZC3H18, MNDA, H1-5, CLIP2, INPP5D, UBR1, RASGRP2, FBXO22, PSMD1, SLFN11, SGPL1, DARS1, GCLC, ANKRD44, SLC2A1, SAV1, GSKIP, GBE1, FAHD1, RPS6KA3, SPHK1, EMILIN2, SMC3, IST1, H2BC1, C1orf52, VPS50, SH2D2A, NIBAN2, LILRB4, GALNT1, SUGT1, ALDH5A1, C19orf12, BCAT2, CTSH, RCN3, SH3BGRL, FXR2, SKIC8, YTHDF3, DEPDC5, CTSS, CPPED1, GTF2H4, ZNF787, SUPT4H1, IRF8, IDH3G, NBN, COL4A1, ATP13A2, CKB, SORL1, DDX3X, CCL20, TMEM119, WDR77, POLR1F, NCEH1, ENPP4, PMPCA, IQGAP2, GALM, LNPEP, SNRPE, ALOX5AP, CCDC88B, ELOB, DDX50, TMEM11, POLR1B, PPA2, VMA12, PSD4, RBM6, GABPB1, NSMCE4A, HERC4, DST, VPS28, TJP1, RAB1B, HLA-DPA1, PXN, COL14A1, PHYHD1, HBG1, AAMDC, HDHD5, UBE2N, EIF4G1, SIPA1, FBLN1, NDUFAB1, IMP3, DBR1, MRPL1, CC2D1A, MAGT1, CCDC124, GCDH, ZNF276, DDX47, ATAD1, PABPC1, CST3, PBX2, AGT, YWHAZ, MACF1, TNFAIP2, VRK1, TPM4, NELFCD, MRPL23, ZNF146, HSDL2, BCAS2, NADK2, NADK, AP2A2, PCNP, ERGIC2, EHHADH, ATG3, ATG16L1, ECD, MMS19, ACP5, CD180, SPATA20, CASP10, EXOSC5, LSAMP, EPN1, TYMS, PTMA, TIAM1, CAPN1, SMS, SERPINE1, SELL, COPS7A, PNPLA6, BST1, PSME3, SNTB2, GSTK1, KYNU, MRPS12, CYTH1, CDK6, RRM2, SDHC, MRC2, GNL3, TOP3B, RGS3, BORCS6, VAC14, LCP1, PPP2R2A, SKAP2, MMAA, GOLGA2, HSPA13, RTN4IP1, KEL, ACSL5, FN3K, ENSA, RPL8, LRCH1, RILPL2, ELANE, TRRAP, CYP1B1, LIN9, TMX1, TMA16, RBM15B, HDHD3, HBD, WDR91, BPI, STXBP2, TRIM33, CUL4A, LIME1, EMILIN1, UVRAG, TPI1, PRNP, MFF, EBI3, KRT2, PSMD12, TCL1A, CD4, FETUB, POP4, HSD17B11, DCAF5, ALDH6A1, ASPSCR1, PARS2, LAMA5, PREX1, MAPK13, SSR4, THUMPD3, SUN2, NSFL1C, TMEM134, SCYL1, SAAL1, RASSF5, TRIM26, RAD9A, ITGA4, RAB34, CBX3, DPY19L1, PPP3CB, CADM3, TBC1D2B, CWC15, CLNS1A, VKORC1L1, OGFOD1, METTL26, STOML2, TRNT1, CRYZL1, GBP2, ZNF384, ACOT9, MTPN, TRMT6, SMYD3, EML6, GIGYF2, CXCL13, UQCRC2, SRM, UBL3, PARP4, ACOT7, NECAP2, RRS1, MVP, PNKD, FLI1, RACK1, LYZ, SLC25A13, PHF1, QDPR, MTAP, MAGED2, PLEKHF2, SKP1, AHSG, MRPL35, PREP, MYO1F, USP14, FUBP1, NFATC2, NDUFB8, SRSF4, TGFB3, LPCAT1, SAMM50, PLSCR1, MALRD1, NUBP1, MCCC1, HIP1R, CIAO2A, PTP4A2, DTX3L, CCDC50, ASMTL, LGALS9, MAN2A1, SKAP1, NDUFB6, SCRN2, ACSF3, CHP1, FMR1, ACTR1B, ENY2, GOSR2, ATP6V1D, ITGB3, CGGBP1, TRAP1, TPRKB, STAT3, ISG15, APOBEC3D, VPS36, THOC1, APEX1, ZNF326, REL, DHX29, WDR6, ZCCHC8, BCAR1, UAP1, SCAMP2, APCS, PCBP3, XPC, COX6C, CMTR2, PRKCB, CEMIP, EML2, FAM162A, YBX3, ALB, LYST, HSPB1, LARS2, TLR8, RNF181, TTC38, RPL27, CRLF3, GNAI3, NNMT, OPLAH, EIF3K, TNPO2, STX12, STK39, HBA2, VIM, ADPRH, SATB1, SNX33, RBM47, PRAMEF12, NQO1, ATP5PO, HTATIP2, FCGRT, ANKIB1, COMMD3, CYC1, PRKAR1B, FAHD2A, COMTD1, UBE2G1, PARVB, ARHGAP27, PRKD2, HSPD1, COL15A1, NTHL1, TFB2M, RPL27A, CAPG, SERPINB8, DOHH, DCPS, ABRAXAS2, ACOT8, KIAA2013, SON, NEU1, UTP4, SERPINB10, MAOB, VPS39, GLUL, EMG1, SHC1, COG7, MYSM1, RPA1, CTSZ, NFKB1, BPNT1, NEDD4, CHMP3, PSMG1, ALG11, GPS1, TXNL1, MAN1B1, AVL9, HCCS, H4C4, DCLK1, NOLC1, LIMD2, NOP16, UBE2L3, ACTR5, CLEC3B, SLC43A3, P4HA1, RIC8A, VPS13D, MYOF, KIF13B, P3H1, DPH2, IL18, AHR, KMT2D, RBBP7, SDF2, EOGT, RMDN3, CDC42, WDR1, CLUH, NAA15, PALLD, ATP5MF, PHPT1, BRD2, CD209, MTHFD1, PGM2, WDR70, TXN2, DNAJC10, UBE2L6, MED12, SNRPB, MLST8, ITPRIP, MCUB, NCOA3, ARL6IP5, LYN, RHOG, TRAPPC10, TMEM256, TSTD1, BCAT1, LAMB1, PC, TANGO2, GTF2F2, TNC, CORO7, RBP4, IFI16, ALG13, CD74, PCK2, DGCR8, PIK3AP1, ATG4C, APTX, CD79B, OXCT1, RBM17, LGALS3, CNBP, EPS15L1, PHKB, CRTAP, CKS2, STRBP, ARHGAP35, CYRIB, C11orf98, EXOC3, TTR, CALR, URB2, LMAN1, TMT1A, PLAA, ZW10, SNX15, TSPO, CCNB1, SRXN1, TATDN1, CCDC51, TBCEL, ANPEP, CARD19, PTRH2, ABHD11, GMPPB, PSMB10, RAF1, SOS1, XRCC5, NDRG2, HGH1, CA1, YY1, NRF1, HLA-A, HK3, GLE1, CTPS2, SMYD5, NOP2, NDRG3, SYTL1, MKI67, HADH, BUD23, RPS6KB1, KNTC1, APOBEC3F, GBA1, PSMD13, GCC1, ATP6V1E1, INTS10, SH3PXD2B, PARVG, PPA1, CFAP58, RIMOC1, LBP, CD27, IVD
